Gene lists read by software from the paper's tables and supplementary files (Rummagene). Names were converted to human gene symbols, whatever the organism studied; row order is not kept.

Genes (6): CNGB1 GGTLC2 HSD3B2 IFT140 NAV2 SCAF11
Column: Table_2.xlsx-Tabelle1-GTEx_data_-_expression_analysis; Table_3.xlsx-Tabelle1-Unnamed_0
Caption: adrenal gland-specific manner, whereas expression of IFT140, NAV2 and SCAF11 is considered ubiquitous ( **Supplementary Table 2**)  GTEX data  Click here for additional data file

Genes (10): ALG1 CNGB1 GGTLC2 HSD3B2 IFT140 NAV2 SCAF11 SLC22A16 TMEM8B ZUP1
Column: Table_1.xlsx-Tabelle1-Unnamed_0
Caption: interest were confirmed by Sanger sequencing. Polymerase chain reaction (PCR) with primers indicated in **Supplementary Table 1**  Primer  Click here for additional data file

Genes (84): ABAT ACTA1 ADAMTSL4 AGGF1 AGPAT2 AIP AKT1 AR BSCL2 CBS CDKN1C CEP104 COL2A1 COL6A1 COL6A2 COL6A3 CROCC DIS3L2 DNA2 EFEMP2 EZH2 FAM20A FBN1 FBN2 FGF3 FGFR3 GH1 GLI3 GNAS GPC3 GPC4 GRIA3 HPGD HRAS HSPG2 INSR KIF7 KRAS LETM1 LHCGR LRP4 MC2R MED12 MGAT2 MTM1 NEB NEK1 NELFA NF1 NFIX NPR2 NPR3 NSD1 NSD2 NSDHL PAFAH1B1 PIGA PIGL PIK3CA PLOD1 POF1B PRKAR1A PTCH1 PTEN RET SCARF2 SHANK3 SHOX SKI SLC6A8 SMS SOST SRY TGFB1 TGFB2 TGFBR1 TGFBR2 TOM1L2 TRIM32 TSTD2 UPF3B YWHAE ZDHHC9 ZNF469
Column: Table_4.docx-0-Symbol
Caption: with 86 genes previously associated with tall stature by GWAS and literature data ( **Supplementary Table 4**)  List of associated tall stature genes  Click here for additional data file

Paper: PMC10752378
